Paper: PMC10604446 (part 4 of 13)
Gene lists read by software from the paper's tables and supplementary files (Rummagene). Names were converted to human gene symbols, whatever the organism studied; row order is not kept.

Column: 12864_2023_9756_MOESM4_ESM.xlsx-S15_PRAD-GENEID
Caption: observed patterns, we performed cancer-specific functional enrichment analyses for the downregulated Tissue-Specific DEGs (Figure **S4**)  Supplementary Material 4
Genes (1702): ABCC11, ABCC3, ABCC4, ABCC9, ABCG2, ABHD6, ABO, ACACB, ACAN, ACE, ACER1, ACOT11, ACOX2, ACSF2, ACSL4, ACSL6, ACSM1, ACSS3, ACTA2, ACTC1, ACTG2, ADAM2, ADAMTS5, ADCY5, ADCYAP1R1, ADGRA2, ADGRD1, ADGRG2, ADGRG6, ADGRL3, ADGRV1, ADH1B, ADM2, ADORA2B, ADPRHL1, ADRA1A, ADRA1D, ADRA2A, ADRB1, ADTRP, AFAP1L2, AFF2, AGMAT, AGR3, AGT, AGTR1, AHNAK2, AIF1L, AJAP1, AJUBA, AK5, AKAP19, AKR1B1, AKR1C2, ALB, ALDH1A2, ALDH1A3, ALDH1L2, ALDH3A1, ALOX15, ALX4, AMACR, AMH, AMOT, AMPH, ANGPT1, ANGPTL1, ANK2, ANKRD33B, ANKRD34B, ANKRD65, ANO1, ANO4, ANO5, ANO6, ANP32E, ANXA1, ANXA2, ANXA6, ANXA8, ANXA9, AOC1, AOC3, AOX1, APBA2, APLN, APOBEC3C, APOBEC3D, APOBEC3F, APOBEC3G, APOBR, APOC1, APOE, APOF, ARC, AREG, ARFGEF3, ARHGAP20, ARHGAP23, ARHGDIG, ARHGEF25, ARHGEF26, ARHGEF28, ARHGEF38, ARHGEF40, ARK2C, ARL4D, ARMCX1, ARMH4, ART4, ARX, ASB2, ASB9, ASF1B, ASIC3, ASPA, ASPH, ASPHD1, ASPM, ASPN, ASS1, ASXL3, ATAD3C, ATCAY, ATF7-NPFF, ATG9B, ATP1A2, ATP1B1, ATP1B2, ATP2A3, ATP2B4, ATP8A2, ATRNL1, AURKB, AVPI1, B3GALT2, B3GAT1, B3GNT3, B3GNT6, B3GNT8, B3GNT9, B4GALNT4, BAIAP2L2, BAIAP3, BANK1, BCHE, BCL11A, BCL2, BDKRB2, BDNF, BEND4, BEND5, BEX1, BHMT2, BICD1, BIK, BIRC5, BMERB1, BMP5, BMP7, BMPER, BNC2, BNIPL, BOP1, BPIFB2, BRSK2, BUB1, BUB1B, C10orf95, C12orf56, C12orf75, C14orf132, C14orf39, C16orf89, C19orf18, C19orf81, C1QTNF1, C1QTNF7, C1QTNF9B, C22orf23, C2CD4A, C2CD4C, C2orf72, C3orf70, C3orf80, C4A, C4B, C5orf34, C7, C8orf88, CA12, CA14, CA2, CA4, CABP4, CACHD1, CACNA1D, CACNB1, CALD1, CALML3, CAMK1D, CAMK1G, CAMK2G, CAMK2N2, CAMK4, CAMKK2, CAND2, CAP2, CAPG, CAPN6, CARD6, CARMIL2, CARTPT, CASKIN1, CASQ1, CASQ2, CAV1, CAV2, CAVIN1, CAVIN2, CBLC, CBR3, CBS, CBX2, CBX8, CCBE1, CCDC110, CCDC136, CCDC141, CCDC154, CCDC178, CCDC180, CCDC181, CCDC3, CCDC69, CCDC78, CCDC8, CCDC80, CCK, CCL18, CCN5, CCNA2, CCNB2, CCND2, CCNJL, CD177, CD200, CD38, CD40, CD84, CDC20, CDC25C, CDC42EP3, CDC45, CDCA3, CDCA5, CDCA8, CDH22, CDH23, CDH4, CDH7, CDHR1, CDIN1, CDK18, CDK5R1, CDKL1, CDKN2A, CDKN3, CDO1, CEACAM5, CEACAM6, CECR2, CEL, CELF2, CELF5, CELSR2, CELSR3, CEND1, CENPA, CENPF, CENPM, CENPN, CENPU, CEP55, CERK, CERS1, CES1, CES3, CFAP300, CFAP65, CFAP90, CFD, CFL2, CGREF1, CHD5, CHD9NB, CHEK1, CHI3L1, CHIT1, CHP2, CHRD, CHRDL1, CHRDL2, CHRNA5, CHST11, CHST2, CHST3, CHST6, CHST9, CHTF18, CIART, CKAP2L, CKMT2, CLCA2, CLCA4, CLDN1, CLDN3, CLDN8, CLIC4, CLIC6, CLIP3, CLIP4, CLMB, CLSTN2, CLU, CLVS2, CLXN, CMYA5, CNN1, CNR1, CNTFR, CNTN1, COL10A1, COL14A1, COL17A1, COL21A1, COL23A1, COL2A1, COL4A6, COL9A1, COL9A2, COLEC12, COMP, CORO1C, CORO2B, COXFA4L3, CPA6, CPAMD8, CPB1, CPEB1, CPED1, CPLX1, CPNE5, CPNE6, CPNE7, CPT1B, CPXM1, CRABP2, CRACD, CRACR2B, CRHBP, CRIP3, CRISP3, CRLF1, CRTAC1, CRYAB, CRYBA2, CRYZ, CSPG4, CSPG5, CSRNP3, CSRP1, CST1, CST2, CTF1, CTHRC1, CTLA4, CTNND2, CTTNBP2, CTU1, CX3CR1, CXCL11, CXCL13, CXCL14, CXCL17, CXCL6, CYP24A1, CYP26B1, CYP27A1, CYP2E1, CYP2J2, CYP2W1, CYP3A5, CYP4B1, CYP4F22, CYP4F8, CYSLTR2, CYSRT1, DAAM2, DAB1, DAPL1, DAPP1, DBNDD1, DBNDD2, DCAF12L2, DCHS2, DCN, DCST2, DDC, DDIT4, DDIT4L, DDO, DDR2, DEFB1, DEFB132, DENND2B, DEPDC1B, DES, DGKG, DIRAS2, DISP3, DIXDC1, DKK1, DKK3, DLGAP2, DLGAP5, DLK2, DLX1, DLX2, DMD, DMKN, DNAAF3, DNAAF9, DNAH5, DNAH8, DNAJB1, DNAJB4, DNAJB5, DNAJC12, DNAJC15, DNASE1L2, DNASE1L3, DNASE2B, DOCK3, DOK4, DPT, DPYD, DPYS, DPYSL3, DRC11, DSC3, DSG3, DTNA, DUOX1, DUOX2, DUOXA1, DUS1L, DUSP15, DUSP19, DUSP2, DUSP4, DYNC1I1, DZIP1, E2F2, EBF2, ECRG4, EDAR, EDIL3, EDN3, EDNRA, EDNRB, EEF1A2, EFEMP1, EFEMP2, EFHC2, EFHD1, EFNA5, EFNB1, EFS, EGF, EGLN3, EHD2, EID3, ELAVL2, ELF4, ELF5, ELFN2, ELL3, EME1, EME2, EMILIN3, EN2, ENO2, ENPP3, ENPP6, ENTPD3, ENTPD5, ENTREP2, EPB41L3, EPCAM, EPHA10, EPHA2, EPHA7, EPHB1, EPOP, ERBB4, ERCC6L, ERG, ERN2, ERVH48-1, ESPL1, ESRP2, ETNK2, ETV1, ETV5, EVC2, EXO1, EYA1, EYA4, EZH2, F12, F2RL2, F5, FABP3, FABP5, FADS2, FAM107A, FAM107B, FAM110C, FAM111B, FAM124A, FAM162B, FAM167A, FAM181B, FAM221A, FAM222A, FAM3D, FASN, FAT2, FAT3, FAT4, FAXDC2, FBXL22, FBXL8, FBXO17, FBXO32, FCER1A, FCGBP, FERMT2, FEV, FEZ1, FFAR2, FGF10, FGF2, FGF7, FGFR2, FGFRL1, FGL1, FHL1, FHL5, FHOD3, FILIP1, FILIP1L, FLNA, FLNC, FLRT2, FLRT3, FMN2, FN1, FNDC10, FOLH1, FOLR1, FOSL1, FOXD1, FOXD3, FOXF1, FOXF2, FOXI1, FOXL2, FOXM1, FOXP2, FOXQ1, FOXS1, FRMD3, FRMD6, FRMPD3, FRRS1L, FUT2, FXYD6, FZD7, FZD8, G0S2, GABRB3, GABRP, GAD1, GAL, GALNT13, GALNT5, GALNT6, GAS1, GATA3, GATA5, GATD3, GATM, GCNT1, GCNT3, GCNT4, GDF15, GDF7, GDPD1, GFRA1, GFRA2, GGT6, GIPC2, GJA1, GJA3, GJB1, GJB3, GJB5, GJC1, GLDC, GLDN, GLI3, GLIS1, GLIS3, GLOD5, GLYATL1, GMDS, GMNC, GNAL, GNAO1, GNAZ, GNG11, GNMT, GOLM1, GPC2, GPLD1, GPM6A, GPM6B, GPR160, GPR161, GPR37, GPR75, GPR87, GPRASP1, GPRC5B, GPRC5D, GPRIN1, GPX2, GPX3, GPX8, GRAMD1B, GRIN3A, GRPR, GSC, GSTM1, GSTM2, GSTM3, GSTM4, GSTM5, GSTP1, GTSE1, H1-2, H1-4, H2AC25, H2AC8, H2AJ, H2BC15, H2BC18, H2BC26, H2BC4, H2BC7, H2BC8, H3C10, H4C16, H4C5, H4C8, HAAO, HACD1, HACD4, HAGHL, HAPLN2, HAS2, HBA2, HBB, HCAR2, HCN2, HECW1, HEPH, HES4, HES6, HEY2, HFE, HIF3A, HJURP, HLA-DMB, HLF, HMGCLL1, HMMR, HOXA7, HOXB2, HOXB3, HOXB4, HOXB7, HOXC4, HOXC6, HOXD11, HOXD13, HOXD8, HPD, HPGD, HPN, HPX, HR, HRH2, HS3ST3A1, HS3ST4, HS6ST3, HSD11B1, HSD17B13, HSF4, HSPA1A, HSPA4L, HSPA6, HSPB2, HSPB6, HSPB7, HSPB8, HUNK, ID1, ID3, ID4, IER3, IFI6, IGF2, IGF2BP2, IGFN1, IGSF1, IL18R1, IL1RAPL1, IL1RN, IL20RB, IL31RA, IL33, IL33R, IL36R, IL5RA, ILDR2, ILK, INAVA, INKA1, INMT, INPP5D, INSM1, INSYN1, IP6K3, IQANK1, IQGAP3, IQSEC3, IRAG1, IRAG2, IRAK3, IRF5, IRF7, IRX4, ISG15, ISX, ISYNA1, ITGA1, ITGA2, ITGA5, ITGA8, ITGA9, ITGB1BP2, ITGB3, ITGB4, ITGB6, ITGB8, ITGBL1, ITIH5, ITPR1, ITPRIPL1, IZUMO4, JAKMIP1, JAZF1, JPH2, JPH4, KANK2, KANK4, KATNAL1, KCNAB1, KCNB1, KCNC2, KCNG1, KCNG3, KCNH8, KCNIP3, KCNJ15, KCNJ3, KCNJ5, KCNJ8, KCNK15, KCNK3, KCNMA1, KCNMB1, KCNMB2, KCNN2, KCNQ1, KCNQ5, KCNS1, KCNT2, KCTD14, KIAA1210, KIAA1614, KIF12, KIF14, KIF18B, KIF20A, KIF26B, KIF2C, KIF4A, KIFC1, KIFC2, KIT, KITLG, KLB, KLF5, KLF8, KLHL13, KLHL14, KLHL17, KLHL35, KLHL41, KLHL5, KLK12, KLK14, KLK15, KNL1, KRT13, KRT14, KRT15, KRT16, KRT23, KRT4, KRT5, KRT7, KSR1, L1CAM, L3MBTL4, LAMB3, LAPTM4A, LARGE1, LASP1NB, LCA5, LDB3, LENG9, LFNG, LGALS4, LGI3, LGR6, LIME1, LIMS2, LIPG, LIX1, LMO3, LMOD1, LMX1B, LOC102724428, LOC102724560, LONRF3, LPAR1, LPCAT2, LPL, LPP, LRCH2, LRFN1, LRFN5, LRGUK, LRP1B, LRP4, LRRC17, LRRC2, LRRC26, LRRC31, LRRC4, LRRC56, LRRC7, LRRIQ1, LRRK2, LRRN1, LRRN3, LSAMP, LTF, LURAP1, LUZP2, LYPD6B, LYVE1, MACC1, MACIR, MAK, MAL, MAMDC2, MAMDC4, MAML2, MAMLD1, MANEAL, MAP1A, MAP1B, MAP3K20, MAPK12, MAPK8IP2, MARCKSL1, MASP1, MATK, MATN2, MBNL2, MCAM, MCC, MCCC2, MCM10, MCOLN2, MDH1B, ME1, MECOM, MEIS1, MEIS2, MELK, MESP1, MET, METTL24, MEX3A, MFAP5, MFSD2A, MGAT5B, MIPEP, MISFA, MKI67, MLC1, MME, MMP10, MMP11, MMP16, MMP26, MMP9, MMRN1, MNX1, MOB3B, MON1B, MOV10L1, MPP2, MPZ, MPZL2, MR1, MRAP2, MRGPRF, MRPL41, MS4A8, MSH5, MSI1, MSLN, MSMB, MSRB3, MUC13, MUC15, MUC2, MUC4, MUC6, MXD3, MXRA7, MYBL2, MYH11, MYH3, MYL5, MYL9, MYLK, MYO6, MYOCD, MYOF, MYORG, MYZAP, MZB1, NACAD, NAGS, NAV2, NCALD, NCAM1, NCAPG, NCAPH, NCCRP1, NCMAP, NCS1, NDNF, NDP, NDRG2, NDRG4, NECAB1, NEFH, NEFL, NEGR1, NEK2, NEK5, NELL2, NETO2, NEURL1B, NEURL3, NEXN, NFE2L3, NHS, NHSL2, NICOL1, NID1, NIPAL4, NKAIN1, NKX2-3, NLGN3, NLRP12, NLRP8, NME1, NMUR1, NOL4, NOS1, NOX1, NOX4, NOXA1, NPIPB15, NPPC, NPR2, NPY, NPY4R, NR4A3, NRCAM, NRG1, NRG2, NRK, NRP2, NRXN1, NRXN3, NSG1, NT5E, NTF3, NTF4, NTM, NTN4, NTRK2, NTRK3, NUDT10, NUDT8, NUF2, NUP210, NYAP1, NYNRIN, OGN, OLFM4, OLFML1, OLFML2A, ONECUT2, OR51C1, OR51E1, OR51E2, ORC6, OTX1, P2RX1, P2RX2, P2RX5, P2RY2, PABPC1L, PABPC1L2A, PABPC1L2B, PABPC4L, PADI2, PAK3, PAK5, PALLD, PALM3, PALS2, PAPPA, PAQR5, PAQR6, PAQR7, PAQR8, PARM1, PAX5, PAX8, PBK, PCBP3, PCDH10, PCDH18, PCDH7, PCDH9, PCDHA10, PCDHA11, PCDHB11, PCDHB16, PCDHB2, PCDHB3, PCDHB8, PCDHB9, PCDHGA1, PCDHGA5, PCDHGB1, PCDHGB2, PCLAF, PCP4, PCP4L1, PCSK1N, PCSK2, PCSK6, PCYT1B, PDE1C, PDE5A, PDE7B, PDGFC, PDGFD, PDIA2, PDK4, PDLIM5, PDLIM7, PDPN, PDZRN4, PEAK1, PEG10, PEG3, PENK, PEX10, PFKFB3, PGAP4, PGC, PGCKA1, PGF, PGM5, PGR, PHF21B, PHGR1, PHLDA1, PHYHIP, PHYHIPL, PI16, PIK3R1, PILRB, PIMREG, PINLYP, PIP, PIP5K1B, PIPOX, PITPNM3, PITX1, PIWIL4, PJA1, PKIB, PKMYT1, PLA2G2A, PLA2G2D, PLA2G4A, PLA2G4D, PLA2G7, PLAAT5, PLAC9, PLAG1, PLBD1, PLCL1, PLEKHA2, PLEKHG3, PLEKHS1, PLIN4, PLK1, PLLP, PLN, PLP1, PLP2, PLPP7, PLPPR1, PLS3, PLXNA4, PMP2, PMP22, PNCK, PNMA1, PNMA2, PNMA8A, PODXL2, POF1B, POLQ, POPDC1, POPDC2, POPDC3, POTEI, POU2AF3, POU2F3, POU5F1B, PPARGC1A, PPARGC1B, PPFIA2, PPM1E, PPP1R12B, PPP1R14A, PPP1R14B, PPP1R14C, PPP1R1A, PPP1R3C, PPP2R2B, PRAC1, PRDM11, PRDM16, PRDM5, PRDM6, PRDM8, PRICKLE2, PRIMA1, PRKCA, PRKCB, PRKG1, PRLR, PROK1, PROM1, PRPH2, PRPS2, PRR16, PRR22, PRR36, PRR4, PRR7, PRRG4, PRSS12, PRSS16, PRTFDC1, PTCHD1, PTGDS, PTGER2, PTGER3, PTGES, PTGIS, PTGS1, PTGS2, PTP4A3, PTPRT, PTTG1, PYCR1, PYGL, PYGM, QPRT, QRICH2, QSOX1, RAB11FIP2, RAB17, RAB19, RAB26, RAB38, RAB3B, RAB40A, RAB6C, RAB6D, RAB7B, RAB9B, RABEP2, RAC3, RAD51, RAD54L, RADX, RALGAPA2, RAMP1, RAP1GAP, RAPGEFL1, RASL10B, RASL11B, RASL12, RASSF5, RBFOX3, RBMS3, RBP1, RBP4, RBPMS, RBPMS2, RCAN2, REC8, REEP1, REG4, RELN, REPS2, RERG, RET, RFX6, RGN, RGS10, RGS11, RGS22, RGS7BP, RGS9, RHBDL3, RHEX, RHOB, RHOBTB2, RHPN1, RIMS3, RIMS4, RNASE1, RND2, RND3, RNF112, RNF157, RNF175, RNF180, RNF224, RNFT2, ROBO1, ROBO2, ROPN1B, ROR2, RPE65, RPGRIP1, RPL22L1, RPL36A, RPRM, RRM2, RSPH1, RSPH4A, RSPO2, RSPO3, RTN4RL2, S100A14, S100A16, S100A2, S100A6, S100A8, S100B, S1PR5, SACK1B, SALL1, SAMD12, SAMD5, SAPCD2, SAXO5, SBK1, SBSPON, SCARA3, SCARA5, SCG5, SCGB1A1, SCGB2A1, SCGB3A1, SCIN, SCN2B, SCN5A, SCN7A, SCNN1A, SCNN1D, SCRG1, SCUBE1, SCUBE3, SDK1, SDS, SEC14L5, SEC14L6, SEC23A, SEC31B, SELE, SEMA3A, SEMA3D, SEMA5A, SEMA6D, SEMA7A, SERPINA1, SERPINA11, SERPINA3, SERPINA5, SERPINB1, SERPINB11, SERPINB3, SERPINB5, SERPINF1, SERPINF2, SERTM2, SFRP4, SFTPA2, SGCA, SGCB, SGCE, SGK1, SGPP2, SH3BP5, SH3PXD2B, SH3RF1, SHC2, SHCBP1, SHISAL1, SIK1, SIM2, SIX2, SKA1, SKA3, SKAP1, SLC10A5, SLC14A1, SLC16A4, SLC16A5, SLC16A6, SLC16A7, SLC16A8, SLC18A2, SLC19A1, SLC22A31, SLC23A3, SLC24A3, SLC25A10, SLC25A22, SLC25A27, SLC25A45, SLC25A48, SLC26A1, SLC26A3, SLC26A6, SLC2A4, SLC2A5, SLC2A9, SLC31A2, SLC33A2, SLC34A2, SLC38A11, SLC38A5, SLC41A2, SLC43A1, SLC44A5, SLC45A2, SLC47A1, SLC4A11, SLC4A4, SLC51A, SLC51B, SLC52A1, SLC5A8, SLC6A11, SLC6A17, SLC7A11, SLC7A5, SLC8A1, SLC8A2, SLC9A3, SLCO1A2, SLCO2A1, SLCO3A1, SLFN12, SLIT1, SLIT3, SLITRK2, SLITRK3, SLITRK6, SLMAP, SLPI, SMCO3, SMIM10, SMIM10L2B, SMIM22, SMIM32, SMIM5, SMKR1, SMOC1, SMPDL3B, SMS, SMTN, SNAI2, SNAP25, SNCG, SNPH, SNX31, SNX7, SORBS1, SORCS2, SOSTDC1, SOWAHA, SOX14, SOX15, SOX5, SOX7, SOX8, SP5, SP6, SPAG5, SPARCL1, SPART, SPATA18, SPATA6, SPC24, SPC25, SPDYA, SPEG, SPINK1, SPOCK3, SPON1, SPON2, SPTBN2, SRARP, SRD5A2, SRL, SRMS, SSPN, SSTR1, SSTR2, ST18, ST3GAL1, ST6GALNAC2, ST6GALNAC4, ST8SIA1, STAC, STAC2, STARD4, STARD8, STIL, STK26, STK33, STOX2, STUM, STX19, STXBP5L, SV2A, SV2B, SV2C, SVIL, SYCE1L, SYNC, SYNM, SYNPO2, SYT9, TACC1, TACR2, TAFA2, TAGLN, TARBP1, TBX1, TBX2, TBX4, TBX5, TCAP, TCEAL2, TCEAL7, TCF7L1, TDRD1, TDRD6, TEAD1, TEDC2, TENM1, TENM2, TENM3, TENT5A, TENT5B, TES, TEX22, TFF3, TG, TGFB1I1, TGFB3, TGFBR3, TGM1, TGM3, TGM4, THBS4, THSD7B, TIMP3, TIMP4, TINAGL1, TK1, TLCD1, TLR2, TLR3, TMC5, TMEM100, TMEM108, TMEM132A, TMEM132C, TMEM139, TMEM145, TMEM154, TMEM158, TMEM178A, TMEM184A, TMEM200B, TMEM210, TMEM238, TMEM252, TMEM35A, TMEM37, TMEM40, TMEM45B, TMEM47, TMEM52, TMEM63C, TMLHE, TMOD1, TMOD2, TMPRSS4, TMSB15A, TMT1A, TMTC4, TNFRSF18, TNIK, TNNC1, TNS1, TNS4, TOP2A, TOR4A, TOX3, TP53AIP1, TP53INP1, TP63, TPM1, TPM2, TPO, TPRG1, TPRN, TPX2, TRHDE, TRIB1, TRIM29, TRIM36, TRIM6, TRIP13, TRO, TROAP, TRPC1, TRPC4, TRPC6, TRPM2, TRPM4, TRPM8, TSHZ2, TSHZ3, TSLP, TSPAN1, TSPAN18, TSPAN19, TSPAN2, TTC28, TTC6, TTK, TTR, TUBA4A, TUBB2A, TUBB4A, TWIST1, TWIST2, UBE2C, UBXN10, UCN, UFSP1, UGT2B4, UNC5A, UNC5B, UPK1A, USP44, VAV3, VAX2, VCL, VEPH1, VGF, VGLL1, VIT, VSNL1, VSTM2L, VSTM4, VTCN1, VWA5A, VWA5B2, VWCE, WDR97, WFDC1, WFDC2, WFIKKN1, WIF1, WNT10A, WNT2B, WNT3A, WSCD2, WWC3, YBX2, YJEFN3, YPEL1, ZBTB7C, ZDHHC11, ZDHHC15, ZEB1, ZEB2, ZFHX4, ZFP92, ZFPM2, ZGLP1, ZIC2, ZIC5, ZMYND10, ZNF154, ZNF185, ZNF219, ZNF30, ZNF423, ZNF454, ZNF486, ZNF516, ZNF536, ZNF692, ZNF750, ZNF804A, ZNF90, ZP1, ZP3, ZYG11A

Column: 12864_2023_9756_MOESM4_ESM.xlsx-S18_THCA-GENEID
Caption: observed patterns, we performed cancer-specific functional enrichment analyses for the downregulated Tissue-Specific DEGs (Figure **S4**)  Supplementary Material 4
Genes (1796): ABCA10, ABCA4, ABCA6, ABCA8, ABCA9, ABCC11, ABCC3, ABCC4, ABCG4, ABHD17C, ABI3BP, ABR, ABTB2, ACACB, ACAN, ACBD7, ACER2, ACKR2, ACOT7, ACTBL2, ACTN1, ADAM12, ADAM22, ADAM33, ADAMDEC1, ADAMTS12, ADAMTS14, ADAMTS18, ADAMTS2, ADAMTS7, ADAMTS9, ADAMTSL5, ADCY8, ADGRA3, ADGRB3, ADGRG2, ADGRV1, ADH1B, ADK, ADM, ADORA1, ADRA1B, ADRA2C, ADTRP, AFF2, AGPAT4, AGR2, AGRN, AGT, AGTR1, AHNAK2, AHR, AIF1L, AJAP1, AK1, AK7, AKAP12, AKAP3, AKR1C1, AKR1C2, AKR1E2, ALDH1A1, ALDH1A2, ALDH1A3, ALDH3B1, ALK, ALKAL2, ALOX15B, ALOX5, ALPL, AMIGO2, AMOT, ANGPTL1, ANGPTL4, ANK2, ANKDD1B, ANKRD18A, ANKRD29, ANKRD35, ANKRD37, ANKRD65, ANKS1B, ANO5, ANXA1, AOC1, AOX1, APLN, APLNR, APLP1, APOBEC3B, APOBEC3H, APOC1, APOD, APOE, AQP1, AQP4, AQP5, AQP9, AR, ARAP2, ARC, AREG, ARHGAP19, ARHGAP23, ARHGAP24, ARHGAP36, ARHGAP6, ARHGEF28, ARHGEF38, ARMCX3, ARMCX6, ARMH1, ARRDC2, ARSI, ARSJ, ART4, ASF1B, ASPA, ASPG, ASPHD1, ASPNAT, ASXL3, ATF3, ATF5, ATIC, ATP10A, ATP10B, ATP11A, ATP2C2, ATP8A2, AUTS2, AVPR1A, B3GALT5, B3GAT1, B3GNT3, B3GNT7, B3GNT8, B4GALNT2, B4GALNT3, B4GALT6, BAIAP3, BASP1, BAX, BBC3, BBLN, BCAT1, BCL11A, BCL11B, BCL2, BCL2L1, BCO2, BDKRB2, BEAN1, BEX1, BHLHE40, BHLHE41, BICDL2, BID, BIRC7, BLACAT1, BMAL1, BMAL2, BMERB1, BMP1, BMP2, BMP8A, BNC1, BNIPL, BRINP1, BRINP2, BRIP1, BRSK1, BRSK2, C10orf67, C10orf95, C15orf62, C16orf46, C16orf54, C16orf86, C17orf107, C19orf33, C1QL1, C1QL4, C1QTNF12, C1QTNF7, C1S, C1orf115, C1orf116, C1orf226, C2CD4A, C2CD4B, C2CD4C, C3, C3orf52, C5AR2, C7, C8orf88, CA11, CA12, CA2, CA4, CA7, CACNB1, CACNG4, CADM3, CALCB, CAMK1D, CAMK2N1, CAMK2N2, CAMK4, CAPN3, CAPN6, CAPN8, CAPSL, CARMIL2, CARNS1, CASTOR2, CASZ1, CATSPER1, CAVIN2, CBARP, CBLN1, CBLN4, CBR3, CBX2, CCDC110, CCDC146, CCDC148, CCDC170, CCDC74A, CCDC81, CCDC85A, CCDC87, CCL13, CCL17, CCL18, CCL19, CCL2, CCL20, CCL21, CCL22, CCL3L3, CCL4, CCL4L2, CCN1, CCN2, CCN4, CCNA1, CCND1, CCND2, CCNP, CCR10, CCR7, CCSER1, CD109, CD151, CD164L2, CD177, CD1A, CD207, CD247, CD276, CD28, CD37, CD38, CD3D, CD3E, CD3G, CD44, CD48, CD5, CD55, CD6, CD69, CD70, CD72, CD79A, CD79B, CDA, CDADC1, CDC42BPG, CDC42EP1, CDC42EP3, CDC42EP5, CDC45, CDH11, CDH13, CDH16, CDH2, CDH22, CDH24, CDH3, CDH4, CDH6, CDHR3, CDK5RAP2, CDKL1, CDKN1A, CDKN2A, CDKN2B, CDON, CDR2L, CDT1, CEACAM6, CECR2, CELF4, CEMIP, CENPK, CERS1, CFAP210, CFAP221, CFAP43, CFAP46, CFAP54, CFAP90, CFAP96, CFB, CFD, CFI, CHGB, CHI3L1, CHIT1, CHPT1, CHRDL1, CHRM3, CHRNA4, CHST2, CHST6, CITED1, CITED2, CKLF, CLCNKB, CLDN1, CLDN10, CLDN16, CLDN2, CLDN9, CLEC14A, CLEC5A, CLIP3, CLMN, CLSTN2, CLU, CLUL1, CMTM3, CNFN, CNTN1, CNTN3, CNTN5, COL10A1, COL11A1, COL13A1, COL19A1, COL1A1, COL1A2, COL23A1, COL25A1, COL26A1, COL27A1, COL3A1, COL4A1, COL4A6, COL5A1, COL5A2, COL5A3, COL7A1, COL8A1, COL8A2, COLEC12, COMP, CORO2A, CORO2B, COX4I2, COXFA4L2, COXFA4L3, CP, CPA3, CPAMD8, CPAP, CPM, CPNE4, CPT1C, CPXM1, CR2, CRABP1, CRABP2, CRACDL, CRACR2B, CREB5, CRHR1, CRHR2, CRLF1, CRLF2, CRYAB, CRYBG2, CRYBG3, CSF2, CSGALNACT1, CSMD1, CSMD2, CSPG4, CSPG5, CST2, CST6, CTH, CTHRC1, CTLA4, CTSB, CTSC, CTSH, CTXN1, CTXND1, CUX2, CWH43, CX3CL1, CXCL12, CXCL13, CXCL14, CXCL16, CXCL17, CXCL8, CXCR4, CYB5D1, CYP17A1, CYP1B1, CYP21A2, CYP24A1, CYP2S1, CYP4B1, CYP7B1, CYS1, CYSLTR2, CYSRT1, CYTH3, CYTIP, DAB2IP, DACH2, DACT1, DAPK2, DAPL1, DCBLD2, DCDC1, DCHS2, DCN, DCSTAMP, DDB2, DDX25, DEPDC1B, DEPTOR, DES, DGCR6, DGKI, DHDH, DHRS3, DIO1, DIO2, DIRAS1, DIRAS2, DIRAS3, DLG2, DLG4, DLGAP2, DLL4, DLX5, DMBX1, DMD, DNAAF1, DNAAF8, DNAH6, DNAH7, DNAJB4, DNALI1, DNASE1L2, DOCK9, DOK6, DOK7, DPP10, DPP4, DPP6, DPT, DPY19L1, DPY19L2, DPYSL3, DPYSL4, DRAM1, DRAXIN, DSC2, DSC3, DSEL, DTL, DTX4, DUSP1, DUSP4, DUSP5, DUSP6, DVL1, DYNLRB2, DYSF, E2F1, EAF2, EBI3, ECE1, ECM1, EDA2R, EDARADD, EDIL3, EDN3, EEF1A2, EFEMP1, EFHB, EFHD2, EFNA3, EFNB3, EGLN3, EGR1, EGR2, EGR3, EHD2, EHF, ELAPOR1, ELF3, ELFN1, ELFN2, ELL2, ELMO1, ELOVL4, ELOVL6, EMILIN2, EMILIN3, EML5, EML6, EMP2, ENC1, ENDOD1, ENG, ENPP3, ENTPD1, ENTPD2, ENTPD8, ENTREP2, EPHA10, EPHA3, EPHA4, EPHB1, EPHB3, EPHX3, EPHX4, EPOP, EPOR, EPPK1, EPS8, ERBB3, ERBB4, EREG, ERFE, ERICH5, ERO1B, ERP27, ESM1, ESPN, ESR1, ESRRG, ETHE1, ETNK2, ETV1, ETV4, ETV5, EVA1A, EVPL, EXTL1, F10, F12, F2R, F2RL2, F5, FABP4, FAM111B, FAM124A, FAM167A, FAM167B, FAM171A2, FAM171B, FAM178B, FAM181B, FAM20A, FAM20C, FAM3B, FAM3D, FAM43A, FAP, FAT2, FAT4, FAXC, FAXDC2, FBLL1, FBLN1, FBLN2, FBLN5, FBLN7, FBN3, FBXO15, FBXO17, FBXO2, FBXO30, FBXO41, FCER1A, FCGBP, FCGR2A, FCMR, FCN3, FERMT1, FFAR4, FGF1, FGF7, FGFBP1, FGFR2, FGFR3, FGL2, FHDC1, FHL1, FHL2, FHL3, FHOD1, FIBCD1, FIBIN, FJX1, FKBP5, FLNC, FLRT1, FLRT2, FLRT3, FMO1, FMO2, FMOD, FN1, FNDC4, FOLH1, FOS, FOSB, FOXA2, FOXI2, FOXJ1, FOXP2, FOXQ1, FOXS1, FRAS1, FRMD3, FRMD5, FRMPD2, FRMPD3, FSTL3, FSTL4, FTCDNL1, FUT2, FUT3, FXYD3, FXYD5, FYN, G0S2, GABBR2, GABRB2, GABRB3, GABRD, GABRG3, GALE, GALNT5, GALNT7, GALNT9, GALNTL6, GAP43, GARNL3, GAS1, GBP1, GBP3, GCNT4, GCSAM, GDF10, GDF15, GFAP, GFRA1, GGCT, GGT6, GHR, GIPC3, GIPR, GJA4, GJA5, GJB3, GJB4, GJB6, GJC1, GLDC, GLDN, GLP1R, GLRB, GLS2, GLT1D1, GLT8D2, GNA14, GNLY, GOLGA7B, GOLGA8A, GOLGA8M, GOLGA8R, GOLT1A, GP1BA, GPC3, GPD1, GPM6A, GPR132, GPR153, GPR161, GPR162, GPR171, GPR183, GPR4, GPR83, GPR84, GPR85, GPRC5B, GPRIN1, GPT, GPX1, GRAMD2A, GRAP2, GRB7, GREB1, GRHL3, GRIK3, GRIK4, GRIN2C, GRM4, GSDMA, GSDMB, GSTM5, GUCY1B1, GZMK, GZMM, H2AC25, HACD1, HAGHL, HAP1, HAPLN1, HBA2, HBB, HCN4, HDAC4, HDAC9, HES2, HES4, HES6, HEY2, HFM1, HGD, HHATL, HIF3A, HIGD1B, HIP1, HKDC1, HLA-DQB2, HLA-G, HLF, HMCN2, HMGA2, HPCAL4, HPGDS, HPN, HPSE, HPSE2, HRH1, HRK, HS6ST2, HS6ST3, HSD11B2, HSPB6, HSPB8, ICAM1, ICAM5, ICOS, ID4, IER2, IER5, IER5L, IFITM10, IFNE, IFT70A, IFTAP, IGF2BP2, IGFBP2, IGFBP3, IGFBP6, IGFBPL1, IGFL2, IGSF1, IGSF10, IGSF21, IGSF3, IGSF9, IGSF9B, IKZF1, IL16, IL17RD, IL18R1, IL1R2, IL1RAP, IL1RN, IL20RA, IL24, IL33, IL36RN, IL6, IL7R, IMPA2, INAVA, INF2, INHBB, INMT, INSR, IP6K3, IPCEF1, IQGAP2, IQGAP3, IQSEC3, IRAG2, IRAK2, IRF5, IRF8, IRS1, IRX2, ISG15, ISM1, ISYNA1, ITGA11, ITGA2, ITGA3, ITGA7, ITGB4, ITK, ITPKA, ITPR1, IVL, IYD, JAG2, JUN, KATNAL2, KBTBD8, KCND3, KCNIP4, KCNJ13, KCNJ2, KCNK15, KCNK2, KCNK5, KCNN4, KCNQ3, KCNS3, KCNV1, KCP, KCTD8, KDELR3, KHDRBS2, KIAA1549L, KIF12, KIF19, KIF21B, KIF6, KIT, KL, KLC3, KLF15, KLF6, KLHDC7B, KLHDC8A, KLHL30, KLHL6, KLK10, KLK11, KLK12, KLK13, KLK2, KLK4, KLK5, KLK6, KLK7, KLRG1, KRT13, KRT14, KRT15, KRT17, KRT19, KRT222, KRT27, KRT5, KRT80, KY, L3MBTL4, LAD1, LAMA2, LAMB3, LAMC2, LAMP3, LAMP5, LAYN, LCK, LCN10, LCN12, LCN2, LCN6, LDLRAD3, LEMD1, LENG9, LGALS1, LGALS2, LGALS3, LGI3, LIFR, LIMD2, LIMK1, LINGO1, LINGO2, LIPC, LIPH, LMO3, LMOD1, LONRF2, LONRF3, LOX, LOXL2, LPAR1, LPAR5, LPL, LRATD1, LRATD2, LRG1, LRIG1, LRP1B, LRP2, LRP4, LRRC2, LRRC4, LRRC4C, LRRC7, LRRC75A, LRRIQ1, LRRIQ3, LRRK2, LSR, LTB, LTBP1, LTF, LURAP1L, LY6E, LY6G6C, LY9, LYPD1, LYVE1, LZTS1, MACC1, MACROD2, MAD2L2, MAFB, MAG, MAGEL2, MALL, MAMDC2, MAMLD1, MAN1A1, MANEAL, MAP3K6, MAP3K8, MAPK13, MAPK4, MARCO, MATN2, MATN3, MBOAT2, MCAM, MCEMP1, MCF2L2, MCTP2, MDFI, MDK, ME3, MECOM, MEGF9, MEI4, MELTF, MEOX2, MET, MEX3A, MFAP2, MFAP4, MFAP5, MFGE8, MGAT3, MGAT4B, MICAL2, MILR1, MIOX, MISP, MKRN2OS, MKX, MLF1, MLXIPL, MMP11, MMP12, MMP14, MMP16, MMP7, MMRN1, MOB3B, MOCOS, MPPED2, MPZL2, MRC2, MREG, MRGPRE, MRO, MROH6, MS4A1, MSI1, MSLN, MSN, MST1R, MT1F, MT1M, MTARC2, MTHFD1L, MTMR11, MTUS1, MUC1, MUC20, MUC21, MUC4, MVP, MXRA8, MYADM, MYBL2, MYBPH, MYEF2, MYEOV, MYH10, MYH11, MYO1G, MYO3B, MYOC, MYOM3, MYRF, MYZAP, NAB2, NALF1, NANOS3, NAPSA, NCAM1, NCMAP, NECAB1, NECTIN1, NECTIN4, NEGR1, NELL2, NETO1, NEURL1B, NEXMIF, NEXN, NFATC1, NFATC2, NFE2L3, NGEF, NGFR, NHLRC4, NHS, NHSL2, NIBAN1, NICOL1, NID1, NKAIN4, NKD2, NMB, NMNAT3, NMU, NOD1, NOL4, NOS1AP, NOS2, NOTCH3, NOVA1, NOX4, NPAS1, NPC2, NPDC1, NPFFR1, NPTX2, NPTXR, NPW, NR1D1, NR4A1, NR4A3, NRCAM, NRGN, NRIP1, NRK, NRP2, NSG1, NT5E, NTM, NTN1, NTRK3, NUAK2, NUDT11, NUGGC, NWD1, NXN, NXNL2, OCA2, OGDHL, OGN, OIT3, OLAH, OMD, OPCML, OSCAR, OSR1, OSR2, OTOS, OXTR, P2RY6, P3H3, P4HA2, PAFAH1B3, PAK3, PALM, PALM3, PAPLN, PAPPA, PAPSS2, PAQR4, PAQR6, PASK, PAX9, PBX3, PBX4, PC, PCDH12, PCDH17, PCDHA3, PCDHAC2, PCDHB2, PCLO, PCNX2, PCOLCE2, PCSK1N, PCSK2, PCSK6, PDCD1, PDE10A, PDE11A, PDE1C, PDE4C, PDE5A, PDE9A, PDGFA, PDGFRA, PDLIM1, PDLIM3, PDLIM4, PDLIM7, PDZD7, PDZK1IP1, PDZRN4, PEG3, PELI1, PERM1, PERP, PFKFB2, PGM5, PGR, PHACTR3, PHETA1, PHEX, PHLDA2, PHLDA3, PHLDB2, PHYHIP, PI16, PI4K2A, PIANP, PID1, PIEZO2, PIK3R2, PIMREG, PIP5KL1, PIWIL1, PKDCC, PKHD1L1, PKNOX2, PKP1, PKP2, PLA2G12B, PLA2G2D, PLA2G4F, PLA2G5, PLA2G7, PLA2R1, PLAG1, PLAU, PLAUR, PLCD3, PLCH1, PLD3, PLEKHA4, PLEKHD1, PLEKHG2, PLEKHG4, PLEKHG4B, PLEKHG5, PLEKHH1, PLEKHN1, PLK2, PLK3, PLP2, PLPP2, PLSCR4, PLXDC1, PLXNA3, PLXNA4, PLXNC1, PLXND1, PMAIP1, PMEPA1, PNMT, PNP, PNPLA5, PODN, PODNL1, PON2, POSTN, POU2AF1, POU2F2, POU2F3, PPARGC1A, PPL, PPM1N, PPP1R15A, PPP1R16B, PPP1R1B, PPP1R1C, PPP1R3G, PRAF2, PRDM1, PRDM16, PRELID3A, PRICKLE1, PRIMA1, PRKCQ, PRKX, PRMT8, PROC, PROM1, PROS1, PROX1, PRR15, PRR36, PRR7, PRRG3, PRSS1, PRSS12, PRSS2, PRSS22, PRSS23, PRTG, PSD3, PSG1, PTCH2, PTCHD4, PTGDS, PTP4A3, PTPRC, PTPRE, PTPRQ, PTPRR, PTPRU, PTX3, PWWP3B, PXDN, PYHIN1, QPCT, QRFPR, QSOX1, RAB15, RAB27A, RAB27B, RAB34, RAB37, RAD23B, RADIL, RADX, RAET1E, RAET1G, RAG1, RAMP1, RANBP3L, RAP1GAP, RAPGEF5, RAPGEFL1, RARB, RARG, RASD2, RASGRF1, RASGRP2, RASSF6, RASSF9, RCAN1, RCOR2, RDH12, RDH5, REEP2, RELN, REN, RENBP, RERGL, RET, RGS11, RGS16, RGS17, RGS2, RGS4, RGS5, RGS8, RGS9, RHBDF1, RHBDL2, RHOBTB3, RHOH, RHOV, RIMBP2, RIMKLA, RIMS2, RIMS4, RIN1, RINL, RMI2, RNF144A, RNF150, RNF175, RNF183, RNF224, RNF24, RNF39, RNFT2, ROR1, ROR2, RORB, RPS6KA5, RPS6KA6, RRAD, RRAS, RSPH4A, RSPO3, RSPO4, RTL4, RTN1, RTN2, RTN4R, RUNDC3A, RUNX1, RUNX1T1, RUNX2, RUNX3, RXFP1, RXRG, RYR1, RYR2, S100A1, S100A10, S100A11, S100A16, S100A2, S100A4, S100A5, S100A6, S100A9, S100B, SACK1A, SALL4, SAMD1, SAMD11, SAMD4A, SAMD5, SBSPON, SCARA5, SCD, SCEL, SCG5, SCGB3A1, SCML2, SCN1B, SCN3A, SCUBE3, SDC1, SDC3, SDC4, SDK1, SDK2, SDR16C5, SEC14L2, SEC14L6, SEL1L3, SELE, SELENOV, SELL, SEMA3D, SEMA3E, SEMA3F, SEMA4C, SEMA6B, SEPTIN1, SEPTIN3, SERGEF, SERHL2, SERINC2, SERPINA1, SERTM1, SETBP1, SEZ6L2, SFN, SFTA2, SFTPA1, SFTPB, SFXN3, SGCD, SGK2, SGPP2, SH2D1A, SH2D4A, SH2D6, SH3BGRL3, SH3RF1, SHANK2, SHC3, SHC4, SHF, SHISA6, SHPRH, SHROOM4, SIGLEC15, SIGLEC6, SIPA1L2, SIRPG, SIT1, SLAMF1, SLAMF6, SLC12A5, SLC16A2, SLC17A5, SLC1A5, SLC22A31, SLC22A4, SLC24A3, SLC25A15, SLC25A25, SLC25A33, SLC25A48, SLC26A4, SLC26A7, SLC26A8, SLC26A9, SLC27A6, SLC28A3, SLC29A4, SLC2A13, SLC30A2, SLC30A3, SLC34A2, SLC35F2, SLC35F3, SLC38A11, SLC39A14, SLC47A1, SLC4A4, SLC52A1, SLC52A3, SLC5A2, SLC5A5, SLC5A8, SLC60A1, SLC6A1, SLC6A14, SLC6A16, SLC6A20, SLC7A2, SLC7A4, SLC7A6, SLC9A5, SLCO1C1, SLCO4A1, SLCO4C1, SLIT1, SLITRK4, SLITRK5, SLPI, SMAD9, SMIM1, SMIM10L2A, SMIM10L2B, SMOC2, SNAI1, SNAP25, SNCA, SNCG, SNORC, SNX22, SNX25, SOD3, SORBS2, SORD, SOX11, SOX4, SOX5, SOX8, SP140, SPAG5, SPARC, SPATA17, SPATA18, SPATA9, SPECC1, SPHK1, SPINK2, SPINT1, SPIRE2, SPMIP1, SPMIP8, SPOCD1, SPOCK1, SPOCK2, SPON1, SPP1, SPRED3, SPRY1, SPRY4, SPTBN2, SPX, SRCIN1, SREBF1, SRF, SRL, SRPX, SRPX2, SRRM3, SSTR3, SSX1, ST3GAL5, ST6GALNAC5, ST8SIA2, ST8SIA4, STAC, STARD13, STBD1, STEAP2, STEAP4, STING1, STK32A, STK32B, STMN2, STRA6, STRADB, STX11, STX1B, STXBP5L, SUCNR1, SULT1C4, SULT2B1, SUSD1, SUSD4, SV2A, SVEP1, SVOPL, SYCE1L, SYDE2, SYN1, SYNDIG1, SYNDIG1L, SYNE1, SYP, SYT1, SYT12, SYTL1, SYTL3, SYTL5, TACSTD2, TAFA2, TAFA5, TAGAP, TAX1BP3, TBC1D2, TBC1D4, TBX1, TC2N, TCEAL2, TCEAL7, TCERG1L, TCF7L1, TCIM, TDO2, TDRD6, TDRD9, TEDC2, TENM1, TENT5B, TESC, TESPA1, TFCP2L1, TFF3, TFPI, TG, TGFA, TGFB1, TGFB1I1, TGFB2, TGFBI, TGFBR1, TGFBR3, TGM1, TGM2, THBS2, THBS4, THEM5, THEMIS, THRSP, TIAM1, TIGIT, TIMP1, TINCR, TIPE3, TLCD1, TLE1, TLE4, TLR10, TLR2, TM4SF1, TM4SF4, TMC3, TMC6, TMC7, TMCC3, TMEM100, TMEM108, TMEM117, TMEM119, TMEM130, TMEM132A, TMEM132B, TMEM132D, TMEM139, TMEM154, TMEM156, TMEM163, TMEM171, TMEM184A, TMEM200A, TMEM215, TMEM220, TMEM232, TMEM255A, TMEM41A, TMEM59L, TMEM63B, TMEM74B, TMEM79, TMEM92, TMEM98, TMOD1, TMPRSS11E, TMPRSS3, TMPRSS4, TMPRSS6, TMSB10, TMT1B, TNC, TNFAIP6, TNFRSF10B, TNFRSF10C, TNFRSF11B, TNFRSF12A, TNFRSF13C, TNFRSF21, TNFSF15, TNFSF18, TNFSF4, TNFSF8, TNFSF9, TNIK, TNNC2, TNNI1, TNS3, TNXB, TOB1, TOP6BL, TOR4A, TOX, TP53INP2, TP63, TPD52L1, TPO, TPPP, TPRG1, TPSAB1, TPSB2, TRABD2A, TRAF3IP3, TREM1, TREM2, TRIB3, TRIM29, TRIM36, TRIM46, TRIM47, TRIM54, TRIM58, TRIM63, TRMT9B, TRNP1, TRPC4, TRPC5, TRPM3, TRPV3, TSC22D1, TSPAN11, TSPAN2, TTC34, TTC39A, TTC39B, TTLL9, TUB, TUBB3, TUSC3, TYMS, TYRO3, UBASH3A, UBD, UBE2QL1, UBTD1, UCN, UCP2, UGT8, ULBP1, ULBP2, UNC13C, UNC5B, UNC5CL, UNC80, UPP1, USP44, USP49, UTS2R, VASN, VCAN, VEPH1, VGLL1, VNN2, VSIG1, VSTM2L, VTCN1, VWA1, VWA5B2, WASF3, WDR72, WNT10A, WNT11, WNT3, WNT5A, WNT7B, WSCD2, WTIP, WWOX, XDH, XKRX, XPR1, YPEL4, ZAP70, ZBTB16, ZBTB21, ZCCHC12, ZDHHC11, ZDHHC11B, ZFP36L1, ZFP36L2, ZFP69B, ZFPM2, ZMAT3, ZMAT4, ZNF469, ZNF536, ZNF581, ZNF804B, ZNF831

Column: 12864_2023_9756_MOESM5_ESM.xlsx-S20_Adipose_Tissue-GENEID
Caption: accuracy, we conducted additional analyses using an alternative classification system for tissue-specific genes (Figure **S5**)  Supplementary Material 5
Genes (336): AADAC, ABCB5, ABHD5, ACSL1, ACVR1C, ADAMTS4, ADAMTS8, ADAMTSL2, ADIPOQ, AHNAK2, AHRR, ALDH1A1, ALDH1L1, ALPK3, AMN, ANGPTL7, ANKFN1, ANKRD53, ANO9, APOBEC3A, APOL4, ARC, ART4, ASPNAT, ASS1, ASXL3, AVPR1A, AZGP1, B4GALNT3, BCL2A1, BEX5, BICDL1, BMPR1B, C12orf75, CA3, CCL8, CCN5, CD244, CD300E, CDH1, CDH20, CDH3, CDKN2A, CDS1, CECR2, CEMIP, CES4A, CHD9NB, CHDH, CHI3L1, CIDEA, CIMIP2B, CLEC4F, CMKLR2, CNNM1, COL11A1, COL25A1, COL4A1, COMP, CP, CPEB1, CRHBP, CRISPLD1, CRTAC1, CSDC2, CSF3, CSMD1, CSPG5, CTHRC1, CTSK, CXCL1, CXCL10, CXCL2, CXCL3, CXCL8, CXCL9, CXCR1, CXCR2, CYP1A1, CYS1, DAB1, DACT2, DEFB1, DERL3, DES, DGAT2, DMRTA1, DNAH9, DPP4, DPYS, DUSP4, ECEL1, ECHDC3, EDA2R, EOMES, EPHB3, EPS8L1, EPS8L2, EREG, EYA4, F5, FAM153A, FAM180A, FAM180B, FASN, FBLN1, FBXL16, FBXL22, FCAR, FCGR3B, FCN2, FCRL6, FFAR2, FFAR3, FFAR4, FGF14, FGF9, FIBIN, FLRT3, FNDC1, FNDC4, FOSL1, FOXO6, FPR2, FRMPD1, FRZB, G0S2, GABRP, GALNT8, GALR1, GDF15, GDF6, GDF7, GGCT, GHR, GLI1, GLI2, GLIS1, GLYCTK, GPAT3, GPD1, GPM6A, GPT, GREB1L, GREM1, GRIA1, GTSE1, GZMH, GZMK, HAL, HAS2, HCAR2, HCAR3, HEPACAM, HMOX1, HOXA13, HOXD10, HOXD9, HSD17B6, HSPA6, IDO1, IFNLR1, IGFN1, IL1B, IL1R2, IL1RN, IL2RA, IL6, INMT, ISM1, ITGB8, ITGBL1, ITLN1, JCHAIN, KBTBD12, KCNK2, KIAA1755, KLB, KNDC1, KRT222, KRT5, KRT79, LAMB3, LDHD, LGALS12, LIF, LILRA5, LIPE, LIPG, LMO3, LMO7, LOXL1, LRG1, LRRC15, LTBP2, LTK, LUM, LY6H, MCEMP1, MDFI, MEGF6, MEST, MFAP4, MGAM, MGARP, MGAT5B, MMP25, MOCOS, MRAP, MS4A1, MT1A, MT1F, MT1G, MT1M, MTARC1, MYEOV, MYH14, MYO5B, NALCN, NDRG4, NNAT, NOCT, NOX4, NPC1L1, NPR3, NRCAM, NTNG1, NWD2, OCLN, PADI4, PAQR5, PARD6B, PAX8, PC, PCDH10, PCK1, PDE3B, PEMT, PI15, PI16, PLEKHG6, PLIN1, PMEL, PNLIPRP3, PNMA8A, PNP, PNPLA3, PPP1R1B, PPP2R2B, PRG4, PRKG2, PROK2, PRPH, PRR15, PRRT4, PTCHD1, PTCHD4, PTGIS, PTGS2, PTN, PYHIN1, RAB17, RAMP1, RANBP17, RASD1, RASL11B, RBP4, RIMS4, RND1, ROBO2, RSPO1, S100A12, SCD, SCIN, SCN2A, SCN3A, SCN4A, SCUBE1, SCUBE3, SDS, SELE, SERPINB2, SFRP2, SFRP4, SH2D1A, SHMT1, SIM1, SLC14A2, SLC16A10, SLC19A3, SLC25A10, SLC27A2, SLC29A4, SLC2A4, SLC7A4, SLC7A5, SMN2, SMOC2, SP5, SPATA18, SPEG, SPOCD1, SRCIN1, STMN2, STOX1, TACSTD2, TCEAL2, TDRD9, TGM5, TMEM119, TMEM132C, TMEM255A, TMEM52, TMPRSS3, TNFAIP6, TNK1, TNN, TRABD2A, TRAT1, TREM1, TRIB1, TRIM29, ULBP2, UNC5A, VIPR2, WFDC2, WNT10B, WSCD2, ZBED3, ZCCHC18, ZIC1, ZIC4, ZMAT3, ZNF208, ZNF385B, ZNF676
